Paper: PMC6886504
Source: Rummagene, which extracts columns of genes from supplementary tables. Genes are given as human symbols even where the study used another organism, and not in the table's order.

Column: supp_gr.246462.118_Supplemental_Data_S4.txt--GENCODE_gene_ID
Caption: Supplemental Material
Genes (36): ABR, ADPRHL1, C17orf58, CNOT12, DPYSL2, EIF4G3, EPB41L1, EPB41L3, EVI5, EXOC3L2, FAM193A, FARP1, GLUL, KIAA1671, KSR1, LAMA2, LMTK3, LOC122455342, MIDEAS, MIURF, MSANTD7, MYO18A, NEDD4L, OPLAH, PLCXD2, RAB11FIP5, RALGAPA1, SH3PXD2B, SLC4A5, SMIM36, SMIM39, SZT2, TBC1D30, TEX50, TSPAN9, ZNF654

Column: supp_gr.246462.118_Supplemental_Data_S5.txt--GeneId
Caption: Supplemental Material
Genes (71): ADAMTSL1, ADPRHL1, AP3B2, B3GALT9, C10orf67, C11orf97, C14orf132, C17orf114, C19orf85, C4orf50, CC2D2B, CCDC192, CCDC197, CIROP, CNOT12, CRYBG2, CSNK2A2IP, DNMBP, EDDM13, EPB41, EPB41L3, ESPN, EXOC3L2, FAM193A, FAM237B, FARP1, FBRSL1, FDFT1, GNG14, GPSM1, GSE1, IQANK1, IRAG2, LCORL, LOC122513141, LRGUK, MACROD2, MDFIC2, MYMX, MYO18A, OPLAH, PDE4D, POU6F1, PRRT1B, PRSS51, PVALEF, PXN, RAB11FIP5, RAB34, RNF227, RP1, SASH1, SCYGR3, SMIM32, SMIM33, SMIM44, SPACA6, SPEF2, SPEM3, SYSRN, SZT2, TEX51, TEX54, TJP2, TMEM272, TZMP1, UNC13B, VSIG10L2, WIZ, ZNF385D, ZNF654

Column: supp_gr.246462.118_Supplemental_Data_S5.txt--GeneName
Caption: Supplemental Material
Genes (46): ADAMTSL1, ADPRHL1, AP3B2, C10orf67, C11orf97, C14orf132, C4orf50, CC2D2B, CCDC192, CNOT12, CRYBG2, DNMBP, EDDM13, EPB41, EPB41L3, ESPN, EXOC3L2, FAM193A, FARP1, FBRSL1, FDFT1, GPSM1, GSE1, IRAG2, LCORL, LRGUK, MACROD2, MYMX, MYO18A, OPLAH, PDE4D, POU6F1, PRSS51, PXN, RAB11FIP5, RAB34, RP1, SASH1, SPACA6, SPEF2, SZT2, TJP2, UNC13B, WIZ, ZNF385D, ZNF654

Column: supp_gr.246462.118_Supplemental_Data_S5.txt--HGNC_gene_symbol
Caption: Supplemental Material
Genes (30): B3GALT9, C11orf97, C14orf132, C19orf85, CCDC192, CCDC197, CIROP, CSNK2A2IP, EDDM13, FAM237B, GNG14, IQANK1, MDFIC2, MYMX, PRRT1B, PRSS51, PVALEF, RAB34, RNF227, SCYGR3, SMIM32, SMIM33, SPACA6, SPEM3, SYSRN, TEX51, TEX54, TMEM272, TZMP1, VSIG10L2

Column: supp_gr.246462.118_Supplemental_Data_S2.txt--HGNC_gene_symbol
Caption: Supplemental Material
Genes (121): ALDOA, ANKRD40CL, B3GALT9, BRD3OS, C10orf143, C10orf95, C11orf97, C13orf42, C13orf46, C14orf132, C17orf113, C19orf85, C1orf232, C20orf204, C2orf92, C3orf85, C5orf58, CCDC192, CCDC194, CCDC195, CCDC196, CCDC197, CCDC200, CFAP97D2, CIROP, CLEC20A, CSNK2A2IP, CTXND1, CTXND2, DIABLO, DPEP2NB, EDDM13, ETDA, ETDB, ETDC, EXOC1L, FAM237A, FAM237B, FAM240A, FAM240B, FAM240C, GIMD1, GNG14, H2BC21, HSFX3, HSFX4, HSPA14, IQANK1, IQCM, LASP1NB, LBHD2, LOC107983987, MARCOL, MBD3L2B, MDFIC2, MINDY4B, MISFA, MMP24OS, MYMX, MYOCOS, NPY4R2, PERCC1, PMIS2, PNMA8C, PRRT1B, PRSS51, PVALEF, RAB34, REELD1, RNF227, SCYGR1, SCYGR10, SCYGR2, SCYGR3, SCYGR4, SCYGR5, SCYGR6, SCYGR7, SCYGR8, SERTM2, SMIM28, SMIM29, SMIM30, SMIM31, SMIM32, SMIM33, SMIM35, SMIM36, SMIM38, SMIM39, SMIM40, SMIM41, SPAAR, SPACA6, SPEM3, SPMIP11, SPRR5, STRIT1, SYSRN, TEX50, TEX51, TEX52, TEX53, TEX54, TINCR, TLE7, TMDD1, TMEM191C, TMEM225B, TMEM238L, TMEM269, TMEM271, TMEM272, TMEM275, TSTD3P, TUNAR, TZMP1, UMAD1, UPK3BL2, VSIG10L2, ZNF888

Column: supp_gr.246462.118_Supplemental_Data_S2.txt--Human_GENCODEv28_gene_ID
Caption: Supplemental Material
Genes (141): ANKRD40CL, B3GALT9, BRD3OS, C10orf143, C10orf95, C11orf97, C13orf42, C13orf46, C14orf132, C17orf113, C17orf114, C19orf85, C1orf202, C1orf232, C20orf204, C2orf92, C3orf85, C5orf58, C8orf90, CCDC192, CCDC194, CCDC195, CCDC196, CCDC197, CCDC200, CFAP97D2, CHD9NB, CIROP, CIST1, CLEC20A, CSNK2A2IP, CTXND1, CTXND2, DPEP2NB, EDDM13, ETDA, ETDB, ETDC, EXOC1L, FAM237A, FAM237B, FAM240A, FAM240B, FAM240C, FOXL3, GIMD1, GNG14, H2BK1, HSFX3, HSFX4, IQANK1, IQCM, LASP1NB, LBHD2, LITAFD, LOC102723971, LOC107983987, LOC112694756, LOC122394732, LOC122455342, LOC122513141, LOC128125816, LOC128125817, LOC128125818, LOC128706666, LOC728743, MARCOL, MBD3L2B, MDFIC2, MINDY4B, MISFA, MIURF, MMP24OS, MRFAP1L2, MSANTD7, MYMX, MYOCOS, NPY4R2, PERCC1, PMIS2, PNMA8C, PRRT1B, PRSS51, PVALEF, RAB34, REELD1, RNF227, SAXO3, SCYGR1, SCYGR10, SCYGR2, SCYGR3, SCYGR4, SCYGR5, SCYGR6, SCYGR7, SCYGR8, SERTM2, SMIM28, SMIM29, SMIM30, SMIM31, SMIM32, SMIM33, SMIM35, SMIM36, SMIM38, SMIM39, SMIM41, SMIM43, SMIM44, SMIM47, SPAAR, SPACA6, SPEM3, SPMIP1, SPMIP11, SPRR5, STRIT1, SYSRN, TEX50, TEX51, TEX52, TEX53, TEX54, TINCR, TLE7, TMDD1, TMEM191C, TMEM225B, TMEM238L, TMEM269, TMEM271, TMEM272, TMEM275, TUNAR, TZMP1, UMAD1, UPK3BL2, VSIG10L2, ZNF888
